Paper: PMC9044631 (part 4 of 4)
Gene lists read by software from the paper's tables and supplementary files (Rummagene). Names were converted to human gene symbols, whatever the organism studied; row order is not kept.

Column: mmc7.xlsx-LTNP_vs_STNP-Symbol
Genes (1817): HHIPL2, TRMT13, SAXO1, SLC25A6, TESMIN, OVOL1, STAT3, MSL3, RAB8A, IL6ST, CHD1L, PRR20E, HLTF, SLC2A4, CNDP1, KIAA1328, KCNJ11, SLC7A6OS, CNBD2, LZTS3, SLC22A1, LRRC7, TRAPPC11, SNX19, ACSM2A, GPRASP3, NRF1, PSMD12, KIAA1549L, CNIH4, UBR1, SEC61A2, MAP3K13, RUNX1T1, ZNF655, HR, PAQR5, CDC42BPA, FDFT1, NUP93, TXNL1, BAALC, ARRDC3, ZNF426, COL13A1, SLC19A3, TFRC, SCG3, RAET1E, PPP2R1B, DDX56, MPV17L2, HGD, PIK3C2G, POGLUT3, CCDC102B, THTPA, STK24, VTI1A, TAPBP, PDSS1, SRGAP2C, IL18BP, KLHL4, MPP2, PDE4DIP, TBC1D24, SULF2, CMTM4, PRND, UGT3A1, ORMDL1, RGS8, SCD5, SAMD3, GAN, AOPEP, CELSR3, GPR61, GPR3, ZWINT, ATP8B4, TRMT2B, CFAP221, SPMAP2, ARPC5, FAM161B, NSD2, CD22, EXOC6B, SDHA, ZDHHC5, XPR1, MMP16, PCM1, ERAP2, P4HTM, ALDH18A1, NF1, ACD, ARHGDIA, ZNF493, PI4K2A, IDH3A, MYF6, CUTA, RPUSD1, TENT4B, HLA-DOA, ZNF585B, AP4E1, SNX2, SSR1, CHST11, NCEH1, GPR83, RNF2, MED22, MED17, TEAD1, JDP2, KLF8, DLG2, GET3, DENND5A, ABCC2, INPP4B, KIDINS220, SOCS2, COX4I1, EDN1, TP53TG3F, SAMHD1, TCF20, GRK7, FAHD2B, DCTN6, DERL2, ARNT2, NTNG2, PRDM4, GEMIN7, VPS26A, RASGRP1, CCDC141, RIMBP2, FCGR3B, FAM234B, PIAS2, DRC3, STARD9, GPD2, TBL3, FGF14, FXN, TRAF5, FGF12, ZNF248, MTARC2, TP53TG3E, HIPK2, CCDC125, LRRK1, MACF1, PAK5, MIEF1, DHFR2, B3GNT7, KCNK1, AKR7L, IQCE, CAPN8, ATAT1, ADH6, HHAT, LIMA1, ADPRM, ZNF559, CSAD, GNAO1, PMAIP1, ANKMY2, OR2A25, DCX, RTTN, LARP4, DCLK3, SRSF12, TTLL13, CCDC91, CCL18, HMG20A, PCYT1A, UBE2L6, BMP1, HAS1, CYP2C9, TAF15, NKAIN1, NYX, OR10AG1, SMIM38, SLC16A2, LLPH, XPO4, SOX6, NUDT6, ZNRF1, ATG16L2, RAD52, NDUFS8, CSNK1A1, MYLK3, CNTROB, PPP4R3B, ITGA7, SPG7, CMPK2, LUZP1, DNAJC27, TMEM229B, FSHB, APPL2, C22orf39, F8, TGFBI, USP11, KLHL18, SLC4A10, KLF9, SCN8A, QKI, CEPT1, ADGRG6, HERC3, ATG7, USP44, KIF22, PPIC, ITGA9, RGPD1, PPCS, MYPN, GINS2, NAIF1, PIK3CA, QTRT1, DSTYK, PRMT6, IL32, MKLN1, MVP, ZC3H12D, CSPP1, LMO2, TRIAP1, CDK2AP1, GLB1L, CYP26C1, FCAMR, MTURN, SYP, IPO4, RNF181, PTPRE, FTO, KLHL42, FAM241A, BBS4, CD302, RAB36, EYA1, PHKA1, DUSP4, UBAP2L, MMP8, CLN8, TENT5B, OR2AT4, DNAJC24, HMGA2, IL10RB, NDUFA9, FAM180B, EIF2D, DOLPP1, ATF6B, RPS11, BMPER, CAPRIN2, FOXJ3, MAPK3, H4C16, CNNM4, TMCC2, MBNL1, HYKK, FBXL17, CPLX4, CAMK2G, GOSR1, ZSWIM7, GRK2, ZNF692, ST8SIA2, MAGEB3, PDRG1, BMERB1, NOTCH2NLA, PRR20A, ABCA3, LRATD2, NUAK2, GNPAT, NR5A1, ZNF180, HOOK3, GOLM1, PEBP1, USE1, VDR, PCDHAC1, ALDH1A2, SARAF, TNPO2, NLGN4X, CYP7B1, OR6B1, TPO, SEMA5B, ZC3H12B, PRELID1, TRPM8, TAC4, CTNNBIP1, RUNX1, CACNB4, ZDHHC24, IRX1, TP53TG3C, POLR2E, HOXB13, ANKS6, TPBG, TIGD3, PSMB2, OR6N2, MTO1, ZNF160, TMEM143, OR10K2, PTRHD1, KCNC1, ASB16, MYLK4, USP35, WBP1L, KRT80, RAPGEF5, RXRA, KCNAB1, RAB30, ZBTB22, SLC25A5, ATP2B3, LIPG, MRPS18B, FLT1, PTPRU, CCSER1, ADAP2, GRIPAP1, PARPBP, USHBP1, SCN3B, BCAS1, RAP2A, SIPA1L2, EFEMP2, DSE, IRAK4, ASB4, PDE5A, PI4KB, WDR75, HMCES, CCDC137, GRM4, DCUN1D2, KATNAL1, OR2I1, PAQR4, SFMBT2, MRM1, TCP11, ZHX2, DNMT3A, REPS1, RAB11FIP4, PRR20D, CHD3, ITM2C, SSH1, SEZ6L, ESYT3, FTCD, TLDC2, SEL1L, OR8K3, LYRM9, PEX11A, CALHM5, GPR107, STARD8, WDR31, TMEM267, MAPK13, PSMD9, ANKMY1, SNAP29, ZNF215, RCC1, CALCOCO1, RORA, FSD1L, PRKAB1, GALC, E2F2, ZFR, P2RX6, GRIP1, CRTC3, RB1CC1, ESRRG, SRSF10, TMEM53, STK26, CLMP, MTMR3, UROS, PARP8, RRP36, KLK13, TIMM50, CTBP2, FLI1, ADAD2, SYK, CARD14, TEX35, TMEM25, MALT1, PAPOLB, PLGLB1, DECR1, MED1, GRHL2, SNAI3, DENND2C, NADSYN1, ISLR2, ZRANB2, KDM5B, OTUB2, CIAO3, GPR180, ICE2, KIAA1614, DLX1, SLC7A8, MAPK10, CYP2U1, LCA5L, SLC48A1, TUFM, WSB2, PICALM, IRAK3, DIS3L2, ELF5, DONSON, TGIF2LY, DNAH2, FLRT2, PDXP, PEF1, PSG6, CAMK2A, PARP11, ZNF500, RASSF5, MAPKAPK5, TRAPPC12, ARRB2, SLC12A1, CCR6, MLIP, FARSB, TNR, EPG5, DHDDS, OR2T29, DLGAP4, PCGF5, SMIM19, ZC2HC1C, SLC39A9, TUBA4A, LRP1, MAPK1IP1L, RNF112, SPRED2, AGO1, NHSL2, CRISPLD1, GGT1, NKX6-3, UMAD1, ASCC2, NXPH3, ADH5, NIPAL1, PDE1C, TRIP12, P2RY14, SKA3, RALGAPB, NUP58, FZD10, NEU3, CFAP298, MED19, SDC1, CNPY1, C11orf58, GARIN2, KPNA5, NT5C1B-RDH14, ZFYVE26, PSKH1, MPPED2, LHFPL5, VWC2, MATN2, MSI2, CYTH2, POLR3D, ZHX1, CDH20, SNU13, AP5Z1, SNAP23, SLITRK6, PCGF3, FAM219A, STAG3, SLC27A1, TMEM117, SULT1A1, EHD3, CCDC69, GALNT3, USP38, TRIP4, FANCA, FCGR3A, PKIA, HAPSTR1, NDP, NUDT13, QTRT2, OR5D3, HNF1A, DUSP3, SERPINE2, NUDT2, NRXN3, MPP1, BBC3, BLTP2, SAP130, SLC25A30, ERCC2, SORL1, CAPRIN1, MNAT1, GNRHR, CEP112, CDH12, HSH2D, PDLIM5, ZSWIM1, PTGES, FOXO4, SPINDOC, PEX26, SMTNL2, MCCC1, SLC17A1, SUMF1, KALRN, TRAPPC13, PRR23D1, DMRT1, YY1AP1, DHX35, AHCYL1, LIG1, DNAI7, ASIC1, PRPSAP2, DCTN1, FAM171A1, PCBP2, PFKFB4, PIGL, CCT5, ZNF442, PLB1, PHLDB2, DUSP16, C4orf50, UNC5C, FANCD2, SNRNP25, DNAJC13, RNF7, ELOVL6, TLE4, MYLK, NATD1, TJP3, STXBP6, PLXDC1, TRIM25, TTYH1, GUSB, RRN3, CA4, FBXO36, UBXN4, CD200, TMEM203, PLPPR1, GPS2, OR52K1, PPP2R3C, MYCL, FAM53B, HDX, CREM, TREM1, TIFAB, ACOT11, CCR2, NOL11, AP3M1, ENC1, CDKN2AIP, NOM1, VPS8, BCL2L14, ACP5, DDX31, PRXL2B, DEPDC5, DNAJC18, MRS2, GPT2, SLC44A2, REV3L, SCOC, ACTN1, AKR1C1, PRPF38A, MGMT, CCDC127, SIGMAR1, KCNK13, PPP1R3G, MARCHF3, FGF11, TRAPPC4, DLD, LMBR1, LAIR2, DCUN1D3, CDK20, UCK1, KIAA0586, SMPD4, GALNS, CERK, HTR5A, OSBPL2, TOMM40L, ARCN1, ALDH5A1, ZNF783, RETREG3, AKNAD1, AURKA, C9orf85, DAZAP2, SLC35G5, GSTCD, HPSE, CA10, SMARCE1, SLC13A1, FREM1, MGAT5, PAX1, TMEM170B, MEX3C, ADAR, DSC2, IGFL1, MRNIP, SNX16, RNF170, EML3, TXNDC15, FNDC3B, EMB, NAA11, F13A1, UBE2I, PLCG1, LRRC8C, ZFP28, HSPA1B, PALM2AKAP2, ABCD4, NR3C2, CBLL1, ACBD6, CFAP69, PLAC8, MATCAP2, CGGBP1, TPM4, TLCD4-RWDD3, BTLA, OPTN, MANBA, BTF3L4, IFIT1, OSCAR, ZC3H15, CBLB, SPATA2, MAPRE2, YIPF6, TOMM20L, ST3GAL5, TOP2B, DENND4A, H2AJ, CDHR1, CCN1, PPWD1, RYR3, KLRC4-KLRK1, SEPTIN6, ZCCHC17, SRSF8, DLG5, IVD, TUBGCP5, TMEM150C, DNAJB1, PLEKHA1, BTBD3, LMNA, ORC5, KLK2, SOST, NBPF1, RAB13, HNRNPLL, TRAPPC8, STXBP5, GPBP1L1, FAM177A1, ARHGAP25, JADE3, CD40, ARRDC2, DNAJC12, PRKACB, ZIM2, PROSER3, THBS1, TRIML2, C17orf78, GLI3, ANKRD18A, MEGF11, TAF12, LYRM7, YTHDF3, CCDC88C, IRAG2, GPNMB, CARMIL1, ZNF83, CTNNA1, RRS1, DCBLD1, RBX1, PJVK, TAS2R14, EDDM13, PMFBP1, CANX, PPIL6, NOSTRIN, RFFL, SLC25A24, CNKSR3, ADCY3, ZSCAN9, COXFA4, C1RL, PITX2, TMEM41B, ATPAF2, HSD17B10, PLCB1, ITPRIPL2, CFAP36, EEF1AKMT2, OSBPL6, SSPN, C1orf115, SP3, TLCD5, OR9G1, SPRY3, MPZ, GANAB, BCL7B, SLC10A7, TRDMT1, PPP1R3E, LRTM1, LAS1L, NLGN4Y, ALDH2, PNPLA3, SPIB, RGS20, RSU1, BORA, ARK2C, CD36, OR8G1, MPHOSPH9, SRGAP2, GDPD2, S1PR1, LMNB1, NUP50, HMGB1, NHLRC1, PRR20B, APOL3, NCAM1, NDUFV2, MRPS27, SCUBE3, RNF157, ATP5MC2, MYEF2, CACNA2D4, RC3H2, CYP4B1, WNT10B, COL17A1, CTSS, COMMD7, CD180, SEL1L2, GFOD1, SNX25, CHML, BEST1, GPR119, NCAPH, RMDN2, PUM1, PIK3C3, ARID1B, SLC35H1, TSEN15, LRRC49, PSAP, MTTP, KLK1, SCIMP, OR10J1, BARX2, PARL, MAPKBP1, SULT1A2, WIPF2, TMEM170A, TLR6, BBS12, ANKRD6, DISC1, PSMF1, COQ8A, CSH2, COA8, FOXP2, SPATA18, GRAMD4, PRPF3, WHR1, CREBZF, ANKRD11, FOXL1, SLC7A9, GPR6, ACTR1A, CIT, AP1B1, ATP7A, RIC1, C10orf71, TMEM106A, ATP2B4, ZNF235, DDHD2, HCAR2, COA3, OR12D3, DNAJB14, GINS4, NUDT16, OSBPL9, USP42, COL14A1, ZDHHC15, KMO, CACFD1, RNF114, ACSM2B, GNB5, POU2F1, CIMIP6, PLD2, DLG4, TRMT10A, STX3, ACVR1B, APOA5, SPTSSA, TAPT1, OPRM1, INF2, HSD11B1L, PAM, SPATA17, IGF2BP1, ACTR6, CPM, PAK2, STC2, NUP62CL, CYBRD1, FAM180A, MAP4, PIGX, MYOZ1, CCDC150, EIF2B4, SBDS, ABCC3, CD300E, NASP, POLR2M, FCRL4, LRTOMT, RAB15, BCL7A, FCER1G, DIO3, ANO4, ZNF208, CYB561A3, AP5S1, LHFPL6, DMRT2, HSBP1, CDK4, BCCIP, GPR62, MED13L, PAN3, MIS12, MAGOHB, TMEM167B, CLEC7A, GMFB, SMAD2, TMPRSS11D, SLC6A6, STYK1, ZNF584, CCR5, KATNB1, ELP2, OXR1, SYTL2, SV2C, OR56A4, LGALS8, BCO2, TRIM48, ZNF544, FOXN1, SRGAP2B, NQO2, PITPNB, PTDSS1, NLE1, SERPINA10, F2RL2, GART, MYO9A, MPI, RTF2, SYNDIG1L, FAM81B, ZSCAN2, GAB3, CYSLTR2, ADAMTS6, RFX2, NAPG, RGS16, CACUL1, FBF1, GMEB1, PLEKHD1, RHBDL3, NCMAP, SEZ6, FRMD4B, DCANP1, ENTREP1, POLE, CERS1, DEUP1, FBXO40, PI15, SPATA33, EPHB1, RNF217, PCNX2, NABP1, ATG4D, KLF17, SLC35A2, LRRC32, C6orf136, GOT1, SUCO, AEBP1, ACSBG2, KLF3, BFAR, POU2F2, TSHR, CYP2C8, PIF1, FGGY, TUBG1, ARFGEF3, CERS5, PSAPL1, PRADC1, BEX2, MDGA1, HCAR3, CCNG2, TTC8, PCLO, UBXN2A, DNAJB12, ASXL1, ADCK2, ZNF561, RPS23, SOX7, ATM, SAMD14, TANGO2, E2F3, EIF4G1, CCDC198, ACAT1, ALG11, KLF7, POLR3F, ARHGAP23, G0S2, MOXD1, CYRIB, ESS2, GCOM1, CUL3, EPHA10, SRARP, TSPAN9, TSPAN17, IGF2BP3, DPY19L2, PPP2CB, ST3GAL3, HSPBAP1, RTN4RL1, CFAP77, ELMOD3, DHX40, STAT2, DEDD2, STEAP3, BEND7, ERLIN1, CSNK1E, EPB41, MCTP2, ABCC5, CDC27, NDUFB4, FAM3A, OXNAD1, ATXN7L3B, BAP1, CACNB2, CHTOP, YAF2, ATXN10, TUFT1, CCPG1, FGF17, KLHL12, FKBP6, ZEB1, IDS, OR6A2, COPZ2, SHROOM3, RBBP9, EFEMP1, PREP, RSAD1, DNAJB5, PDE1A, RALGAPA2, NPC1, FAM78B, BTAF1, GOLT1A, CCDC7, PRTFDC1, GABBR1, SDHAF4, MIP, H2BC18, ELMO2, GABRG2, VASP, CEP120, ELF4, PRR23D2, ZNF33B, CHRNA7, SLC1A2, SEPTIN14, PLEKHA8, ZFHX2, DMAC2, SFI1, PHF20L1, DERA, ACTMAP, SMDT1, KDSR, GAB1, THUMPD1, CDC42EP4, CENPVL3, PGPEP1, WDR35, OR52A1, ATRIP, GRB10, NFATC3, LASP1NB, XYLT2, PALS1, CD4, BLCAP, ZNF519, ANO7, SF3B5, ANKRD42, MFAP3L, MBP, DYRK1B, DPPA4, RAB27B, ACOX1, MPDZ, USP37, SYNE1, FOCAD, KIF13B, ADM, FGFR4, SRA1, PXYLP1, AQP2, SLC35F2, BIN2, JAK2, ZFP90, TLR4, TMEM35B, PRDM6, PDZD7, KCNIP2, RASL12, CYB561D1, NSUN4, ASF1B, MOGS, STXBP5L, SFT2D2, SRD5A3, BSPH1, CCDC30, GATD3, UBXN7, TAB1, PDE6B, BROX, SLC28A3, PTPRT, DPYSL3, CEP41, GPR55, SENP3, CCDC88A, SNRPD3, FFAR4, NOL4, FAM219B, ROR1, NBN, TMEM234, PARP6, RBM46, PREPL, CINP, CALU, CSPG4, PRR23C, DDB2, QRICH1, SH2D4A, TRAF1, PLEKHG7, RHOBTB3, CHIT1, EGR3, LOXL3, FAM156A, ATP12A, ABI2, RNF227, NOVA1, ENG, SPOP, KDR, ZNF425, SLC1A1, SLC28A2, SETD5, TRIB3, DNAH9, SHISA9, CYP4F3, TRIB1, DDTL, LHX5, PARP9, TMEM17, KIF19, STK32B, MEF2C, GFM1, DRGX, CLEC12B, HERC6, SLC12A8, SCRN2, RAF1, CHRDL1, ARHGAP30, OPN4, RGS14, IP6K3, SEC22A, CCRL2, LYVE1, KCNE3, ZNF385C, DMKN, DAZAP1, PROKR1, PRMT9, NMNAT2, PGLYRP4, EIF2B1, ASB11, STX17, MYCBP, HERC4, ABCB11, SLA, PDE1B, UQCC1, ADO, TRIM56, HDAC3, SCGB2A2, FLII, EEF1AKMT3, GNA13, CERT1, RDX, TMEM40, COG3, PHF19, MYO1G, ATP11B, EMC3, TSNAXIP1, AIMP1, TFAP4, TP53TG3B, RNF168, INTS6, PVR, MTUS1, RPS29, RPL37, RAB3D, SGCZ, SSTR2, CLTC, PCDHB15, PNPT1, SETMAR, GOLPH3L, CST2, ATP13A4, UVRAG, TTC5, BRINP1, PCCA, CDK6, SUPT6H, DNPH1, ATG9A, TSPYL5, C3orf18, RNF215, PRR20C, ORAI3, SIX1, ARFGAP2, MEGF6, FCRL5, PHTF2, BNIP3, ALDOB, LY6G6F-LY6G6D, TEX14, NME4, REEP3, SEPSECS, SMYD1, HSPA12A, MBD5, TRUB1, UHMK1, CIITA, MARCHF6, SYNE2, SH3GLB2, ABCD2, NEK11, GALNT9, SLC46A1, PPP1R16B, INSL4, PRR23E, ACOT13, LRRC8A, MAFF, DNAI2, SAMD8, WNT2B, MIMS1, SNAI2, CPSF4, MTG2, ZDHHC23, KCNJ10, TMED7-TICAM2, GNB1, CA12, ACRBP, EPS8L1, ZNF586, ZDHHC3, CDH2, GREM1, TRIM68, ARL5A, DNAJC4, P4HA1, AKAP5, SMAGP, MATR3, KCND3, KCTD7, IST1, EEF2KMT, NFAT5, ZC3HAV1, CYP19A1, MKKS, PATJ, MRPL35, FAM163B, CDC40, ARMCX5-GPRASP2, BLTP3A, GPSM2, L3MBTL2, EHMT1, SLC12A5, B3GALNT1, SOHLH1, GM2A, SUCNR1, SMARCD1, SEC22B, LYRM4, CLEC16A, MOB3B, NRXN1, NCDN, MTMR14, FAAP20, RTP1, CTC1, MAPK8, TSTD2, RPS10-NUDT3, CADM2, DUSP22, TRARG1, THG1L, FNDC9, ACADSB, EPHA5, KBTBD12, RETSAT, PIK3CG, ABCG4, CREB3, SMARCD2, FMO2, LDHC, TMC8, SWI5, MLH3, C3orf62, ELAC1, RBSN, BTN1A1, C7orf33, VWA5B2, FAHD2A, RBM6, DEDD, RICTOR, RNF150, FGFR2, RPL37A, SPEG, HS1BP3, KLF1, SORBS1, TNN, GALNT13, TAGLN3, BNC1, SLC26A6, PSMD4, LILRB3, ASRGL1, TP53TG3, CBFB, IER3IP1, PDPK1, CHRM5, GALR1, UBE3D, TRMT61A, EEIG1, CCDC25, ITFG2, BATF2, HEG1, ZBTB46, ATG14, DNM1L, ASAP3, LOC107983987, ZNF827, PLD4, HEATR1, UCN2, CEP192, BTBD8, MEST, TROAP, CPAMD8, ZBTB37, NAA40, PNPO, USF3, NECTIN4, ACOXL, NIBAN1, NSRP1, TACC3, PLA2G5, ZNF264, DCAF4, EGLN3, PIGF, CHFR, EPB41L3, CHD2, HSPA9, USP15, SELENOI, PMPCB, DDX25, SCAP, POLD3, ARHGAP28, PDGFD, CERKL, ALAD, OR4D1, BTNL9, KCNJ15, CELF4, CDAN1, ZC3H12C, SLC7A6, ATP8A1, PAPOLG, BEST3, FKRP, CAMKK2, DENND2B, ARIH2, DLG3, CNTNAP2, CDCP1, SMPX, HK1, UBE3B, ACACB, FARP1, RNF125, LUC7L2, ANK1, APEH, GMCL2, EXOC5, ISCA2, SPOCK2, AFAP1L1, BET1L, SLC50A1, CLPX, NEUROG3, CDC42SE1, HIPK3, ZNF705A, DOCK9, CAP2, HHIP, SLC5A12, UBAP1L, FAM110C, NTRK2, HAS3, OR4K2, SLC1A4, TCF12, PAX3, ST3GAL1, MCU, SF3B1, CASQ1, TRIM14, ABCG8, DRAXIN, MRPS11, STMN4, ANGEL1, CES3, COL21A1, LRATD1, RHOV, TMEM38B, SKAP1, C19orf25, IFNAR1, UBE2G1, LTO1, GCNT3, NRP2, TMEM184A, CLNK, TIA1, SMURF1, DLST, RUSC1, MGAT4D, STK17B, NIPAL3, DMTF1, HYDIN, EDAR, TMTC4, DLL4, WNK3, SLC38A1, TMEM230, GTPBP2, ETV7, HTR7, TMEM132D, CIMAP1A, TEX9, NPHP4, CST5, MYO15B, RAD50, NRG1, FAM78A, SESN3, FTSJ3, HARS2, SNAI1, CD82, CEP70, RBM39, FAM178B, PIP5K1A, COMMD1, LARS2, MEFV, AP1AR, CCDC117, LARP6, ESPNL, USP30, ATP7B, PKNOX2, COG5, UBE2R2, ATR, FBXO3, MESD, PLCZ1, USP10, KCNMB3, SCP2, TADA1, TECPR1, ZNF337, CHORDC1, MATCAP1, TMEM98, AVIL, GATC, PSMG4, TTLL9, STARD4, SYT6, ASH2L, GLUL, PSMG3, ZNF627, TMBIM4, PABIR3, H2BC9, WDR48, CTNND1, SLMAP, SLFN5, PSMD13, NEGR1, LRPAP1, RMND5B, SAMD12, NTNG1, EDEM1, AK2, TUBD1, VIRMA, ZNF75A, ANGPT4, SHE, MOCS2, ATCAY, MPPE1, PAQR3, SLC43A1, PIGT, GMPS, OCIAD2, SLC6A13, SMOC1, NBPF3, ENOX2, ZNF562, TDRKH, TGFBRAP1, SGCD, KCNJ14, ZNF507, ZNF230, PGM2, AHSA1, ABCG1, MTARC1, SKP1, KAT6A, CLDN1, SNAP25, PTCH1, STAT6, MAGI2, OR5A2, GBGT1, PNRC1, MSC, FGL1, SETD3, ALG13, GMCL1, TRPC5, TTC14, SUB1, POFUT4, GZMB, RNF10, MYADML2, ME2, SH3TC1, TP53TG3D, PTPRD, FBXO28, FAM220A, SEMA7A, RAPGEFL1, VCL, ANK2, TRDN, FGF19, SPMIP11, DPEP2NB, DYNC1LI2, FBXO22, UBXN10, LRRC36, GDPD3, SEMA3A, CNTN5, ST6GAL1, TIMP2, CCDC170, SLC16A9, MAPK9, CCDC9B, KLHL3, RBP1, STK16, EXOG
